Paper: PMC6881654
Gene lists read by software from the paper's tables and supplementary files (Rummagene). Names were converted to human gene symbols, whatever the organism studied; row order is not kept.

Column: mmc12.xlsx-mRNA_miRNA_expression-Unnamed_12
Caption: Multimedia component 12
Genes (1890): HES1 ABCB4 OR5P3 SUSD6 AGO2 VN1R1 SREBF1 RPE65 STK3 ABCD1 C5orf46 EPS8L1 EXOC2 ZSCAN5B FBXO31 GABRR1 SAG CCDC171 ADAMTSL4 CEP104 POLR3B LIMS3 MCM9 GOLT1A PKN1 ZNF497 OR7D2 ACSL4 MYBPH SULT2B1 CLN8 SLC39A2 KRTAP10-1 CFAP206 PSG8 NR3C2 OLAH EFHD1 PPIL2 CLIC3 DAOA LCE2A PIK3AP1 DOCK8 BDKRB2 SNX19 STON1-GTF2A1L GRK5 CD59 PTPRR TBATA DRD1 TMEM229A CAMP IL2RG ZBTB22 TMEM79 RFX2 ACO1 LCN10 TIMM21 CHMP6 KRTAP26-1 TIMM13 NECTIN1 SERINC5 CATSPER3 NEIL3 PRMT6 PTGER1 THBD ADAMTS6 SLC2A3 CTBS EZHIP FZD10 MIER3 SLC35B1 TMEM139 MAP7D3 SH2D2A BTBD16 CT47A11 ALPP TBX3 EID2 CATIP FCER1G METRN IRF2BP1 AP2A1 ARL5A GOT1 LSS SLC39A8 CCDC69 SDC1 SPRR4 FANCE XCR1 KCNE3 TIMD4 CPSF4L GUSB TXNDC5 SIRPA FAM25G TCAF1 HOXA2 NPY1R ZNF142 ZNF735 ASTN1 STAT5A UBL4A EIF4E3 CRYBG2 SUSD2 GYS1 PPOX BACH2 GEN1 CILK1 ADAM20 DRAM2 DNAAF1 PIGH POMZP3 TMEM225B RIMBP2 MCF2L TKFC MEAK7 CIDEB MCFD2 PRSS22 SRP9 IGFL3 SYNJ1 BORCS5 CFAP144 ITPKC RAB6D ELAPOR2 OR56B1 GPR39 NEB TRIM40 LPIN2 ITGAM LGR5 CEBPA MMP2 RADX LGALS16 TMBIM1 CLIC5 FAM13C SLC22A11 TBC1D32 OAS3 MYCBP NRF1 RMI2 SPINT2 RASAL2 SERPINB2 DUSP4 VCY1B SLC18A2 CNBD2 KYNU SLC5A6 BAGE5 C10orf90 STARD13 SCNN1B CATSPER1 HDHD5 COL1A1 ZNF608 ESR1 PGM2 RAB3B TECTB SLC17A4 CXCL6 PKLR ABCA5 CD5 AGPAT5 ACSS1 HIF1AN STEEP1 POU2F1 OTOGL SUGCT MTMR10 MTFR1 SIL1 GPAM FLAD1 PRSS2 CSH2 ATXN7L1 RBBP6 TMCC2 ATXN2L SLC35E1 CNTNAP3 CHCHD10 AMIGO1 KLRC1 LIN9 PGC ECH1 IFT57 RAP1GAP TEKT2 OPHN1 GFOD2 SQSTM1 TMC5 CTC1 DDX56 PLPPR1 TRPM5 TNIP3 STEAP4 MYBL1 OXCT1 HTATSF1 CCDC198 ZNF354C SH3RF2 ZBTB24 IKZF2 ITGAX CSPG5 GALNT11 CEACAM19 FMO1 SIAH1 LIN7C GPNMB FAM135A OR2T12 ZNF718 MIP CMTM2 MAPK12 R3HDML SLC5A11 SLC39A6 SRSF12 HPDL RNF141 LAMB3 CSF3R ATAD1 SLC3A2 OIP5 NSG2 VNN2 HECTD4 AQP12A VASH2 PCDH20 RAB11FIP5 ZSCAN18 CSF1R MED4 OR1E1 TNFRSF4 CD320 CYP11A1 CRIM1 OR4D10 SPIRE2 GHRHR LAMA4 SLC31A2 DHCR24 KREMEN2 GRAMD1B PRR5-ARHGAP8 ARHGEF37 FBLN1 SLC44A1 GREM1 ITGA2B ATP6V1C2 ACOXL AGBL4 SOX9 CNOT12 NAA11 SPDYE3 CALCR SH3GLB2 CYB561 CLDN1 ZNF418 SIX1 OSGIN1 PABPC1L2A KCTD14 RRM2 CREBRF NDUFB5 BTN3A1 ZNF879 AQP1 OR2H2 ZMYND12 SLC7A2 RNF126 MED12L BRWD1 TUBA8 TLR8 WDSUB1 ELK1 WDR45B SOHLH2 PWWP3B KRTAP29-1 MINAR1 LRRC10B RNF17 VAV3 UMPS MTF1 CELA3B TTLL9 OSBPL11 DCD RHOXF2B PKD1L3 NGEF LYSET TACC2 SCAMP3 PAWR IFI30 TXNRD3 PSG11 ZNF354B NKX6-3 CARHSP1 CCDC47 UBE2U ISLR2 PTCRA SLC9A7 CD200 PISD ACER3 SLC30A2 SHANK1 SPHKAP POSTN JPH1 DIP2B CCDC121 CLCN3 ENDOG SST HIP1 ISG15 BEX2 APOBEC3C EEFSEC ETV5 NME8 ARL4C TBX4 SLC19A2 ACSF2 BCL2L10 PCDH11Y USP27X OVOL3 PTPRH NECTIN3 GXYLT1 C11orf68 SLC23A2 MLLT1 BCAS4 FSTL3 RIPK2 PPP1R15B OR51I2 ABCA10 MAPK4 USP30 PYGM TMPRSS13 LRP8 POR SLC27A2 FBXW11 TPD52 ENDOU ISL1 SGSM1 HACD3 RHOV LMOD2 H2AC17 NAGK HSPBAP1 UQCR10 GLYATL1 USP17L7 ZFAT ZFYVE21 OGDH LCNL1 MEP1B PCCB PSG3 DUX4 GSTA3 VN1R4 CISH FOXP3 AHR FCN1 ADAM30 C6orf120 KLK11 CNTN5 OR2B6 FHDC1 FAM107B XKRX DDRGK1 ABO OVOL1 NIBAN2 ZNF775 H1-6 AMZ1 C6orf132 PHEX NAGS DUS2 NAIP ALDH5A1 CREBL2 NUCB2 GH2 CLEC4G SLC25A4 ANKRD10 KMO CD33 PTDSS1 OR5M8 SPPL2A WDR37 COPS3 OR56A3 IZUMO1R GRTP1 ZNF200 ANKRD20A1 ZSCAN4 SSX3 TRIM45 ERICH6 FAM120AOS CNTNAP2 AQP11 ZNF853 VANGL2 PRDM10 LTF ARHGAP42 NRDC C17orf67 FABP6 CLMB MOCOS TFPI GM2A CLPB TREML2 ERAP1 RYBP HNRNPA0 MVK EXPH5 DCANP1 LRRC69 ARTN C6orf52 ADAP1 NPHS1 SERPINA11 IAPP ARL4A ATPSCKMT INO80C USP39 TEX55 OR2A4 HYOU1 FAM167A CLNK MB21D2 TVP23A SCAPER FTHL17 UPK1A IL22RA2 RAB17 CCDC116 TCOF1 PDE1C SERINC4 HSD3B1 KISS1 PPID RET ZFPM1 ZNF20 PPP1R36 PSG7 GREM2 TXK ZNF341 EEIG2 LY6G5B PLXNA2 SYNGR1 STON2 ABCC11 UPK2 POLR3H CCDC169-SOHLH2 DTNB USP9X ZNF717 ENTPD1 MCRIP2 LGALS14 JHY RNASE11 ZNF703 SEC16B UCK2 DGAT2 ACOT4 CCT6B FBRS ACYP1 SLC41A2 PGCKA1 CPEB4 CPM SELE PFKFB2 RNF121 AUNIP ABAT PLCXD1 EGFR KCNG1 DCAF1 HS6ST2 C2CD4C PHLPP1 EIF4G3 LHB FASLG CYTH3 PSG1 AMFR SLC29A4 CNGA1 INSIG1 HMCN2 TOR1AIP2 TIMP2 GATA2 PCDH1 SLC18B1 C18orf54 CDKAL1 CSF2RB PANO1 TADA1 KRT86 LRRC31 HMGCS2 TTBK2 EPHB6 ENSA NKAIN1 PNMT CIMAP1D PTPN3 DCLRE1C PLEKHA6 MMP28 RBL1 MAGIX MAGEA11 FZD8 ACAP1 OR2J3 GSDME LYPLAL1 PLK5 HOXB2 ENPP4 FOXD3 PIM3 STX3 GAB2 MT1F INSR KDM7A TGFB1 APEX2 SLC17A8 CAPN6 TAF10 ZC2HC1C SLC35F2 CKMT1B PATE2 LYPD5 OR10A2 U2SURP CFAP43 UNC50 LRRC71 DAB2 ADM GABRB1 MAN1A2 FRZB DLX5 QNG1 PLCL2 CDON MMD SZRD1 MISP RAB6B EML2 KATNBL1 RAP1GAP2 DDX59 F2RL2 LPCAT3 POM121 PROCA1 NLRP10 DPPA4 IMPA2 ARPP19 PRAMEF4 VGLL3 PPP1R14D ELFN1 LEAP2 TRIM25 CST6 RELL2 DLGAP1 GARIN4 GZMA CAP2 BCORL1 MYH6 MTMR4 ETV4 THOP1 HEATR4 SMPD1 ZNF774 ITGB3 PNP BLID NUP160 RNF222 PLPP3 C20orf203 RGS19 MAN1C1 SLC16A4 C1QTNF8 HCK PRELID3B ATXN7 CCDC97 ATP2B2 OR6C76 APOA1 GABBR2 LEMD1 GMNC H2AC8 EVA1B AP1M2 EMP2 COL26A1 LACTBL1 IL10 ACOX3 TRIM17 SOS2 RCHY1 SPATA31D3 NKX1-1 PFN4 FAM234B CTAG2 APPBP2 COMMD3-BMI1 RNF111 CYTL1 KCNK5 CCDC138 WDR59 TAB3 DNMT3A LGSN DPF2 TEX14 GADD45G PLPP6 SYNGR3 CALHM4 KRT24 INHBA POLE3 TENT5A ARMH4 MPPED2 NT5DC3 SOD1 ZNF419 PGF CD14 SERPIND1 SPATC1L FUCA1 FRAT1 TMEM97 ZNF554 USP43 SPG21 TMEM108 HPSE PLAA HLF PAQR7 POU2F3 THSD7A DERL3 FCAR KBTBD12 DERA GFY IGSF5 CTRC STARD10 ZNF266 ADAM8 ST3GAL4 PAK6 PRAMEF15 SLC13A4 MIDEAS GPR179 HTR6 SLCO2B1 FGFBP2 SLFN12L EBI3 UNC5C ASB15 VSIR TF PKIA ZNF468 ERVV-1 SAMD13 SLC12A5 LFNG GANC LILRA1 SLN S100A1 AGT FURIN DYRK2 CIMIP5 NXPH3 NXT2 CLIP1 AIMP1 DCP2 ZNF28 AKR1B10 FMN1 B3GNT4 COL6A3 TRIAP1 C12orf43 TIGD3 DEFA1 RPS26 FEZF1 SERPINA1 SEMA6A OR2F2 NR1D2 ARG2 CCDC63 MAP1LC3B2 ZP1 TMEM247 CSNK2A2 SPTBN4 GOLGA8M RIPOR2 TEAD3 OR1J4 VN1R2 C9orf152 TMEM151A CFAP157 NKAIN4 TICRR EME2 TXNL4B NCR2 PCTP PUDP DARS1 BEST4 CITED4 MTMR3 UBE2M PSG6 PRRT2 TLCD1 PKNOX2 MYRIP OR4K14 SCIN PGAP6 PAK1 PLK4 BGN FER1L5 BORCS7 EMC10 TM7SF2 MFAP3L STX11 NUP153 FRMPD2 SGMS1 ZNF676 PCGF3 KRT9 ICAM5 GH1 CKMT1A HOATZ PDCD1 NLRP7 DPP8 ERVMER34-1 ADAMTS1 GGH NRBF2 EXOC6B HMGXB4 RRAGD LRP11 TMEM168 EPSTI1 NPL CCM2L CA10 GREB1L RTN1 OR5V1 MOGAT1 CTAG1A CFB SYNE3 AICDA CDS1 MAGEA9 EOLA2 DHRS2 GBA3 CEMIP PLXNB3 OR6B2 ROPN1L PHACTR3 SLC2A14 IZUMO2 PGR C17orf75 SRXN1 DNM3 IL37 LRFN1 SMIM43 FBXO36 NEURL1 S100A9 FAM3B NEU1 QRFP MAL RGP1 CABLES1 PEX6 DYSF PDK4 TDRD1 OR2D3 EYA4 ALDH4A1 CUX2 PRRG1 MYO7B DUSP16 TOM1L1 PIP4P1 NRG2 CEP350 GLE1 UCN3 APOC2 HACL2 C9 GDA NPSR1 TMEM236 SLC60A2 SERPINA6 ATP6V0B CCDC178 BMP8A RBM22 SPMAP1 SYVN1 NEK7 LRRC52 AMBN ZNF711 ARID5B ZBTB7A LGI2 FUT9 UBALD2 AP4S1 KIAA0232 RABL3 AKR1B1 CPS1 GPR83 PIP PLEKHF1 RNASE2 CPLX1 TRMT9B NEK11 CX3CR1 KIF17 TPTEP2-CSNK1E CHSY1 TAPBPL PHYHIPL RORA OPRK1 OR52L1 FAM171B TOR1A VIPR1 NR4A1 GABPB2 SNCA PIR EFHB ABTB2 RBM47 CIPC DENND2D RELL1 KISS1R C5orf15 MDC1 MTMR1 MRAP FKBP4 KLK4 ZXDB PCP4L1 FAM25A RGS7BP SESN3 MAGEA10 SDE2 SDK2 GJB7 RHOBTB3 PARP3 CLEC9A SVEP1 MBD6 KCND2 NCMAP TFAP2C HAP1 APCS HOPX RIMS4 MUC4 TFRC IL17RE ATG12 KAT5 KNSTRN TC2N LAMP5 RNF114 PFAS IL13RA2 MRO LURAP1 MS4A6E ZNF479 PDCD4 BCL2 SNX10 SHC1 TKT TNNI2 RUSC1 FDX1 AGXT FAM110B POGLUT3 FAM135B QRFPR ZNF575 SECISBP2L BPGM MAFK KIF3C BLOC1S4 EGLN3 YIPF4 N4BP2 ISM1 PSG5 KCNK17 PARD6B RAX INSL4 YIPF2 COX8C SLC13A3 PLAC1 PSG4 DNAAF11 CPNE7 TRIP11 DNAJB9 OR6P1 CHST6 SLC28A1 VPS54 CRHR2 SGK2 COMP MFSD2B BRWD3 TMPRSS11B RASGRP1 EPHX2 GPR34 GNG8 RPS6KA6 NPPB STS CDO1 DSG1 PAAF1 SLC7A4 GALT CD274 WDR45 OR2L3 USP46 TAF1B COL28A1 CLCNKB PIGA PSD4 CCDC87 NOS3 COL6A6 OXGR1 VSNL1 GAS2L2 POMT2 MORN3 DYNC2LI1 EOMES SYNPR KANSL1L GPR3 PSG2 DEDD SLC22A5 KNCN KRT34 ZFP91 DEFA3 SLC25A35 PADI1 NEMP1 RNF103 DRC7 SLC9A1 EPCAM SLC16A12 GPRASP1 ANKRD9 IFT172 KLLN GPR32 SERPINI1 KDM5D SELENOI CD99L2 BTBD18 ERH ZNF630 SOX15 LIFR AMMECR1 SLC43A2 RFESD TMEM267 LGALS7 DHRS13 GOLPH3 PGAM2 ZXDC TUSC3 SEMA3B ZNF750 TNFSF14 C4orf36 TMEM132A IPO13 FBLN7 SNX9 SLC20A1 STEAP3 VPS53 PHF8 LUZP4 IQCF6 CCK PLRG1 SIK3 LZTFL1 MTFR1L PEPD SLC19A3 ALOX5 CARD14 MUC13 ARSI RASA1 RNF39 LYN SPTLC3 CEMIP2 SFRP2 TAT ELOVL7 CASP4 POF1B H2BC21 PEG10 APMAP CCL18 LYZ CLEC4F LETMD1 FAM174A RBM24 CDCA7 WNT7B GABRA6 NIN LAIR2 ITGB6 HECTD1 FAM13A SLC4A4 CST8 MEGF10 MYLIP CYB561A3 SIN3B WNT10B LPCAT4 KIR2DS5 LAMA5 TIMMDC1 ORM1 SH2D5 CHD5 SHISA3 MAPK8IP2 NAT2 IRAG2 TUBA3E MMP25 CCDC183 LOC391322 MS4A4A HORMAD2 MB RCC1 BRD7 SOX14 MCUR1 TMED4 MARVELD3 SPRR3 HSD17B1 GLIS3 RAB36 HDAC9 POMK B3GALT2 GRM7 STRN RIMKLB SLC7A8 CTNNA2 BPI KCNE5 AKAP19 WFDC5 BHLHA15 ERICH5 ALPK2 MAGEC2 LGMN CCSAP SP2 TMEM140 MRGPRX4 CASD1 KAT6B MEPCE PTH2 TMEM186 MOSPD1 KRTAP9-6 KCNV2 S1PR3 MUC15 SYNC CNTN2 PPIP5K1 GDF15 PRKCZ KAZN IDS DUSP28 ZNF558 HEXIM1 PLIN2 RSKR RPRM ZNF691 IGF2BP3 CRH TLR5 SEZ6L PIGV CSHL1 NPB ERICH2 IGDCC4 U2AF2 RAB42 OR5T2 TMEM150A CENPK LRRC15 LRRC61 STAT5B CECR2 NXPH4 LAMA3 ADPRH TCP11X2 HBM DARS2 ADPRHL1 FRAS1 CALHM3 KLHL5 CLK2 RNF224 GLTP MNS1 FGFBP1 CANX FAM47E ACER1 ATP1B3 TMPRSS11F KRT27 DUS3L SCGB2A1 PLEK LRRIQ3 PENK GLDN TWIST1 SP5 KLC2 BARD1 SEMA4A ZNF507 LAD1 AK4 ASCL1 TMEM150C EAF1 ARHGAP17 PELI1 CPXM2 ECI2 NCKIPSD UAP1 TFAP2A ABHD17C FLNA HSD3B2 PEX10 IGSF6 RDX PGRMC2 DCX BCL3 CYP2B6 ANO1 METTL21C FAAH2 LIN7A TSPAN1 ANGPT2 MFSD2A HSPA4L ACER2 TIPE1 ZBTB21 BEX4 DHRS9 MCOLN3 AFF1 ZNF143 GCLM RBM23 SLC26A2 ARB2A OR2A2 RGS5 MYO9A ZNF736 PLAU C20orf202 STK17A CHMP5 SLC25A5 ZSWIM5 CHAF1A ZBED2 HEMK1 CDKL4 SMPD2 CGA IFNGR1 HTR3C CCIN FNDC3A CCDC15 LDHB KRT80 SLC25A44 SCN4B PDPR MAGEA8 PRR3 RHOBTB1 LRRC8E SMOC1 PM20D2 ATP6V1F KLHL8 HBE1 ZNF777 CFAP184 HCAR1 HOXD11 UGT3A2 ZNF837 RAB2A GDPD1 LNX1 DNMT3B MCM4 ATP8B2 AKTIP STMND1 OR2T6 MORC4 ETNK2 XDH LIMCH1 DLG5 ORAI1 HDGFL1 STRA6 CHRAC1 ARHGAP36 SLC52A3 SMKR1 SMCO2 ESRRG MX1 RIPK3 MCUB DNTT SLC2A11 SENP1 CCDC125 TESK2 CTLA4 RIPPLY1 HS3ST3B1 GPR157 MSGN1 TMEM40 LZTS1 TAF4B DPYD VAV2 DEFB132 TCAF2 COL2A1 SEC22B ARFGEF2 GFI1 GNGT1 STAB2 DEFB1 DLX4 KRT79 ZNF362 PCDH17 TLR9 MYH1 PDZD2 PRR18 SLC26A7 ATAD5 PRR5 KRT75 TAF6L HMGN4 BIRC7 AZIN1 CDH6 SH3GL2 GPR25 STT3B ZFAND4 HSD11B2 CYP19A1 CHODL SLC12A8 SYNPO ACVR1 PCBP4 EVI2B ZNF467 N4BP1 TMEM54 SRRM3 CAMK2A MINDY3 KIFC3 SIGMAR1 PALM3 GHR TMPRSS3 CHAD LSM12 GPHA2 DEPDC1B ANGPTL4 ZFP92 WFDC2 BICRA CLIP4 CMTR2 ABHD12 CRP C21orf91 NPAS2 ANKRD40 GGTLC2 ANKDD1A LCP1 NKG7 ZCCHC4 VSTM1 INO80D ZFP2 TPM1 PIAS4 NUDT3 UNKL RDH12 EIF4A3 CCL28 CDK13 TLR3 HRH1 CATSPERB ADAMTSL1 GULP1 LCA5 SCYL2 RAX2 TRIM33 PPP1R14C SMG8 HJURP HTR3B TGM2 ASIC3 MRAP2 STX7 PROK2 ERBB2 PDE6C CPPED1 GRM2 EFEMP1 SLC6A12 MAD2L2 CCN4 SLAMF8 ACVR2B CD48 DPEP2 ZNF165 PATL1 KCNN4 PPAT SLCO1B1 NFATC1 SLC25A17 LGALS13 PROM1 CLEC4E ESAM NT5E CLSPN UPP1 MIIP KIF2A CC2D2B CD164 COL4A3 COBLL1 VIT TTC7B HPCAL4 GLIS2 NEBL PLEKHM3 SLC1A2 SPHK2 FEM1A BCKDHB GINS3 ST8SIA4 AHCY BARHL1 TIMELESS TRIM15 NUP107 PRAMEF14 KCTD17 DAGLB SLAIN2 SLC10A6 CBR1 MSANTD3 DEPP1 CTSS OVCH2 AP1S3 PAPPA CD46 SEC14L4 ADGRG6 TPPP3 SPATA13 DRD3 BSPH1 KCNK16 NSG1 TYW2 SBK3 SCGB3A1 ATG9A CT45A10 RPS6KA5 PAX5 OSCP1 TCF7L1 E2F8 RAPSN GRHL1 PHF2 ENAH ASAH1 DNASE1L3 MC1R RHAG TTC36 ASCL3 RXFP4 OR52M1 RSPH14 TFAP2B NCCRP1 PACC1 CEP295NL HMGA2 OR52N5 ADAMTS3 PCDHB12 SLC7A10 AKR1B15 FAM131A FGF17 PFN2 TBC1D3F PTGES3 CANT1 ASB12 P4HTM FSIP2 CCDC17 ART5 GNE ILDR2 SAR1B BCL2L11 PSCA PNPO ART4 BFSP2 PWWP2B RNF135 AP4M1 TMEM144 TEX15 RAB15 SPMIP5 TMEM106B RMP64 CASP5 GALNT6 TTLL4 GRAMD2B ABCA13 SIGLEC1 SON TMEM68 GAD1 ASMT RSL1D1 STRC NMU SLC66A3 ADAMTS10 ARHGEF11 DHX38 BRPF3 HES2 CTSF KRTAP9-9 SPNS3 MYOC PNPLA3 IGDCC3 APIP ATXN3L SLAIN1 FCGBP ATP1A1 TMEM229B VWA5A MAPK13 SYNPO2L TRIM73 LBP PGAP3 SFN FAM20A APLN WDR87 FKBP2 CA8 VPS37A COL1A2 ZNF318 CRTAC1 LPAR3 CATSPER2 FXYD3 MICU3 SLC7A11 RUFY2 SNX8 APOBEC3D EPO SGPP1 SLC7A5 CLDN23 NCAPH CIMAP3 SPIN1 NHSL3 FLVCR2 OCA2 MAGEA4 NKX6-1 MYLK3 ZNF365 SLC44A2 KAT8 PAK3 PBK FOXD4L4 SEMA6C HSPB8 ADAM12 GRIP1 ZNF285 MAP1LC3B OTUB2 CRYGD PRRG4 VPS26C BMPR1B IRAK2 ALG9 CLMN TCHHL1 SIM2 DDC S100P GPC3 TRIM34 EXTL2 GUCA2B DMD BMP1 WDR91 P2RY6 ERI3 E2F1 DACT2 LARP4B ZNF117 PLEKHH1 GGTLC1 ERLIN1 COASY GP6 ALDH1A2 ATP6V1E1 RHPN1 SOCS6 ACBD6 IDH3A AGRN MAB21L2 NEFH TMEM37 GATAD1 SLC51B CD53 NCEH1 CFAP263 ALKBH1 HEMGN SMIM5 KRT2 ANKMY1 PIP5K1B VXN CSGALNACT1 ORMDL3 ECHDC3 LCOR LEFTY2 PLET1 COL17A1 H1-2 DLG2 RANBP9 ANKRA2 OVGP1 TIMM17A CD163L1 HK1 ZNF91 C6orf136 TBCE MAP3K13 NHSL1 TMEM41B ATP6V0A1 NPFFR2 SLC38A1 TPD52L1 H2BC5 FOXA3 STK26 KCTD4 ZNF576 SYBU EFS ETFDH SYT7 ADD2 SWT1 ELOVL4 ANKRD1 CFAP97D1 PNCK GYPA KCNJ16 TEX9 TFPI2 GRN COQ10A ASXL3 XPO6 NFRKB STX1B ERMAP ZFY PPME1 PLA2G12A ITPRIP
